Paper: PMC11751330
Gene lists read by software from the paper's tables and supplementary files (Rummagene). Names were converted to human gene symbols, whatever the organism studied; row order is not kept.

Column: 41467_2025_55876_MOESM4_ESM.xlsx-Fig_4d-Unnamed_2
Genes (15): MRC1, SOCS2, FN1, IL10, CXCR2, CD36, CD209, ALOX5AP, ALOX5, CD14, CD163, CCL24, TGFB1I1, TGFB1, ALOX15B

Column: 41467_2025_55876_MOESM4_ESM.xlsx-Fig_4i-Unnamed_2
Genes (9): PSMB5, PSME1, TAPBP, PSMB6, TAP2, PSMB1, PSME2, TAP1, PSMB8
